Paper: PMC8577504
Source: Rummagene, which extracts columns of genes from supplementary tables. Genes are given as human symbols even where the study used another organism, and not in the table's order.

Column: DataSheet1.docx-2-Gene
Caption: Click here for additional data file
Genes (14): ABCC8, APOB, F5, F8, GCK, HNF1A, HNF1B, HNF4A, KCNJ11, LDLR, PDX1, PROC, PROS1, SERPINC1
